Paper: PMC10139827
Gene lists read by software from the paper's tables and supplementary files (Rummagene). Names were converted to human gene symbols, whatever the organism studied; row order is not kept.

Column: 12886_2023_Article_2931.nxml--Gene
Caption: s. Relative mRNA expression was determined by comparing the threshold cycle of amplified genes (MUC**1**)  Primer sequences for real-time PCRGAPDHMUC1MUC4MUC16MUC20MUC5AC
Genes (6): MUC1, MUC20, MUC5AC, MUC16, MUC4, GAPDH
